Paper: PMC10970621
Source: Rummagene, which extracts columns of genes from supplementary tables. Genes are given as human symbols even where the study used another organism, and not in the table's order.

Column: genes-15-00281.nxml-Table_3-Gene
Genes (5): UBC, CDKN1A, SP1, MYC, CDKN2A
